Paper: PMC11791090 (part 1 of 2)
Gene lists read by software from the paper's tables and supplementary files (Rummagene). Names were converted to human gene symbols, whatever the organism studied; row order is not kept.

Column: 41467_2024_55059_MOESM3_ESM.xlsx-Supplementary_Data_3-Unnamed_6
Genes (385): ABCA1 ABLIM1 ACTB ACTN1 ADGRE5 ADGRG1 ADRB2 AHI1 AHNAK AIF1 AKAP5 ALG13 ALOX5AP ANKRD12 ANKRD28 AP3M2 APBA2 APOBEC3G APP AQP3 ARID5B ARL4A ARL4C ARMH1 ASPM ATM ATP1B3 ATP2B1 AUTS2 BACH2 BATF BCL2A1 BEX2 BICDL1 BIRC5 BLK BRCA2 CA2 CARD16 CARS1 CAST CAV1 CCL3 CCL3L1 CCL4 CCL4L2 CCL5 CCNA2 CCNH CCR6 CCR7 CD2 CD200 CD248 CD27 CD28 CD69 CD7 CD70 CD74 CD83 CD8B CDC14A CDC42EP3 CDKN2A CDKN2D CEMIP2 CENPE CENPF CH25H CHN1 CHST12 CLEC2B CMSS1 COTL1 CREM CRIP1 CRTAM CRYBG1 CST7 CTH CTLA4 CTNNAL1 CTSC CXCL13 CXCR6 DDIT4 DPP4 DSE DTHD1 DUSP10 DUSP4 DYNLL1 EEIG1 ELL2 EMP3 ENC1 ENTPD1 EOMES ERN1 ETV1 FAAH2 FABP5 FAM107B FAM177A1 FAM3C FAS FASLG FCMR FCRL6 FEZ1 FLT3LG FOXP1 FURIN FXYD7 GADD45G GALM GALNT2 GATA3 GCHFR GEM GIMAP1 GIMAP4 GIMAP5 GLIPR1 GLUL GNA15 GNG4 GNLY GPCPD1 GPR171 GPR183 GPR65 GTF3C1 GYG1 GZMA GZMB GZMH GZMK H1-10 H1-2 H1-3 H1-4 H1-5 H2AC13 H2AC14 H2AC16 H2AZ1 H3C2 H3C7 H3C8 HAVCR2 HELB HIPK2 HLA-DPA1 HLA-DPB1 HLA-DQA1 HLA-DQB1 HLA-DRA HLA-DRB1 HLA-DRB5 HMGB2 HMOX1 HNRNPLL HOPX HPGD ICAM2 ICOS IFITM2 IFITM3 IFNG IFNGR1 IL18R1 IL18RAP IL4I1 IL6ST IL7R IRF4 ITGA1 ITGA6 ITGAE ITGB1 ITK ITM2A ITPKB IVNS1ABP JAML JMJD1C KCNA3 KIF14 KIF20B KIF23 KLF3 KLRB1 KLRC1 KLRC3 KLRD1 KLRG1 KRT86 LAG3 LAYN LDHA LDLRAD4 LEF1 LGALS1 LGALS3 LILRB1 LITAF LMNB1 LMO7 LTB LTK LYAR LYST MAF MAL MARCKSL1 METRNL MGAT4A MKI67 MLLT3 MS4A6A MT1E MT1F MT1G MT1X MYBL1 NAB1 NAF1 NBL1 NCF1 NCR3 NELL2 NFKB1 NINJ1 NKG7 NMB NOSIP NR3C1 NR4A3 NT5E NUSAP1 ODF2L P2RY10 P2RY8 PABPC1 PAM PASK PBX4 PCLAF PCNA PCSK1N PDCD1 PDCL3 PDE3B PER1 PFKFB3 PGK1 PIK3AP1 PIK3R1 PIM2 PLAC8 PLEK PLEKHF1 PLPP1 POLR1E PPP1R10 PPP1R2 PRDM1 PRF1 PRNP PRSS23 PTGER2 PTGER4 PTTG1 PYHIN1 RAB9A RASA3 RBKS RBPJ RELB RGCC RGS1 RHOH RIC3 RIPOR2 RNF19A RORA RORC RRM2 RUNX2 S100A11 S100A4 S100A6 S1PR1 SAMD3 SAMHD1 SAMSN1 SATB1 SC5D SCML1 SCML4 SDCBP SELL SERINC5 SESN3 SH2D1A SLA2 SLC1A4 SLC1A5 SLC2A3 SLC4A10 SLC7A5 SMC4 SNAPC1 SNX9 SOCS1 SORL1 SPRY1 SRGN SRRT STMN1 STX11 SYNE1 SYTL2 TAF4B TAGAP TAMALIN TBX21 TC2N TCF7 TENT5C TERF1 TESPA1 TGFB1 TGFBR3 TIAM1 TIGIT TLE1 TLE4 TMIGD2 TNFAIP8 TNFRSF18 TNFRSF9 TNFSF4 TNFSF8 TNFSF9 TNIK TNS3 TOP2A TOX TRABD2A TRAT1 TROAP TSHZ2 TSPYL2 TTN TUBA1B TUBB TXK TXN TXNIP TYMS TYROBP UBE2C UGP2 UPP1 VCAM1 VSIR WHRN XCL1 XCL2 YBX3 YES1 YWHAH ZBED2 ZBTB10 ZBTB16 ZBTB38 ZC3HAV1 ZEB2 ZMAT1 ZNF10 ZNF331 ZSCAN18

Column: 41467_2024_55059_MOESM3_ESM.xlsx-Supplementary_Data_11-Supplementary_Data_11_Differentially_expressed_genes_in_pTRC_and_non-pTRC
Genes (1850): A1BG ABCA2 ABCB1 ABCC1 ABCG1 ABHD14B ABLIM1 ACAA2 ACOT9 ACP5 ACSL1 ACSL3 ACSL4 ACSL6 ACTB ACTR3 ADA ADAM19 ADAM28 ADAT1 ADCY3 ADD3 ADGRG1 ADI1 ADIPOR1 ADK ADORA2A ADRB2 ADSS2 AFAP1L2 AGFG1 AGO2 AGO3 AGPAT4 AGPAT5 AGTPBP1 AHI1 AHNAK AHR AIG1 AK3 AKAP13 AKAP17A AKAP5 AKAP8 AKAP9 AKIRIN1 AKIRIN2 AKNA ALDOA ALG12 ALG13 ALKBH7 ALOX5AP AMD1 ANAPC11 ANK3 ANKRD10 ANKRD12 ANKRD13D ANKRD28 ANKRD35 ANKRD36 ANKRD39 ANKS1B ANP32E ANTXR2 ANXA2 ANXA2R ANXA5 AOAH AP2M1 AP3M2 AP3S1 APMAP APRT AQP3 ARAP2 ARF4 ARF5 ARF6 ARFGAP3 ARG2 ARGLU1 ARHGAP12 ARHGAP15 ARHGAP25 ARHGAP26 ARHGAP4 ARHGAP5 ARHGEF12 ARHGEF3 ARHGEF6 ARID5A ARL3 ARL4A ARL4C ARL4D ARL6IP1 ARL6IP6 ARMCX6 ARMH1 ARNT ARPC1B ARPC5L ARPP19 ARSG ASAH1 ASB1 ASB2 ASMTL ASNSD1 ASPH ASXL2 ATM ATP10D ATP1A1 ATP1B1 ATP1B3 ATP2A2 ATP2B1 ATP2B4 ATP5F1C ATP5MC3 ATP5ME ATP5MF ATP5PF ATP6V0E2 ATP6V1B2 ATP6V1G1 ATP7A ATP8A1 ATP8B4 ATXN1 AUTS2 AZI2 B3GNT2 B3GNT5 B4GALT1 BACH1 BACH2 BAG1 BAK1 BANF1 BANP BARD1 BASP1 BATF BAZ2A BAZ2B BBLN BBS2 BBX BCAS2 BCAS4 BCAT1 BCL11B BCL2A1 BCL2L11 BCL6 BCL9L BCR BEND4 BEX2 BEX5 BID BIK BIN1 BIN2 BIRC2 BLM BLMH BLOC1S1 BLOC1S4 BLVRB BMAL1 BMERB1 BMI1 BNIP3 BNIP3L BORCS5 BPGM BRAF BRD7 BRK1 BRMS1L BST2 BTBD9 BTG1 BTLA BUB1B BUB3 BUD23 BZW1 C12orf57 C12orf75 C15orf61 C19orf53 C1D C1QBP C1orf174 C1orf21 C9orf78 CAB39 CACUL1 CADM1 CALCOCO2 CALM1 CALR CAMK1 CAMK1D CAMK2G CAMK4 CAMKK2 CAMTA1 CAPG CAPNS1 CAPZB CARD16 CARD19 CARS1 CASP7 CASP8 CASS4 CAST CAT CBLB CBR3 CBX3 CCDC141 CCDC167 CCDC28A CCDC47 CCDC50 CCDC59 CCDC6 CCDC69 CCDC85B CCDC93 CCL3 CCL3L1 CCL5 CCND3 CCNDBP1 CCNG1 CCR4 CCR6 CCR7 CD101 CD109 CD2 CD200 CD200R1 CD226 CD244 CD27 CD28 CD2AP CD2BP2 CD300A CD320 CD37 CD38 CD3D CD3E CD3G CD44 CD47 CD48 CD5 CD52 CD59 CD6 CD63 CD7 CD74 CD81 CD83 CD8A CD9 CD96 CD99 CDC14A CDC37 CDC42EP3 CDC42SE2 CDCA4 CDCA7 CDK1 CDK17 CDK5RAP1 CDK8 CDKN2A CDKN2AIP CDKN2C CDKN2D CDKN3 CEACAM21 CELF2 CENPE CENPF CENPK CENPM CENPU CENPX CEP78 CERS2 CERS6 CFAP36 CFAP97 CGRRF1 CH25H CHCHD7 CHD1 CHD2 CHD4 CHMP2B CHMP3 CHMP4A CHMP7 CHN1 CHRAC1 CHST11 CHST12 CHST7 CIAO2A CISH CKLF CLASP2 CLCF1 CLDND1 CLEC2B CLEC2D CLIC1 CLIC5 CLINT1 CLNK CLSTN3 CLTA CMC1 CMSS1 CMTM6 CMTM7 CNBD2 CNBP CNIH1 CNIH4 CNN2 CNOT2 COMMD5 COMMD6 COMMD7 COMMD8 COPZ1 COQ10A COTL1 COX20 COX7B COX7C COX8A CPA5 CPD CPNE2 CPOX CPQ CREB3 CREBBP CREBZF CRIP1 CRIPT CRTAP CRY1 CRYBG1 CSF2 CSGALNACT1 CSKMT CSNK2B CST7 CTDSP2 CTH CTLA4 CTNNAL1 CTNNB1 CTPS1 CTR9 CTSA CTSB CTSW CTU2 CUL1 CUTA CUX1 CXCL13 CXCR3 CXCR5 CXCR6 CYB561 CYB5A CYBC1 CYCS CYFIP2 CYP4V2 CYP51A1 CYRIA CYSTM1 CYTH1 CYTH3 CYTH4 CYTIP D2HGDH DAP3 DAPK2 DBNDD2 DBNL DCAF5 DCP1A DCP2 DCTN3 DDRGK1 DDT DDX17 DDX18 DDX27 DDX3Y DDX6 DEAF1 DEK DENND10 DENND1B DENND2D DENND4A DGCR6L DGKD DGKH DGKZ DGUOK DHCR7 DHRS1 DHRS3 DHRS7 DIAPH2 DIPK2A DKK3 DNAAF2 DNAJB9 DNAJC1 DNAJC19 DNAJC3 DNMT1 DNPH1 DNTTIP2 DOCK5 DPYD DRC9 DSE DTHD1 DUSP10 DUSP11 DUSP14 DUSP16 DUSP4 DUSP6 DYNLRB1 DYNLT1 DYNLT3 E2F7 EAF2 EAPP EBP ECD ECH1 ECI2 EDARADD EED EEF1B2 EEF1D EEF1G EEF2 EEIG1 EGLN2 EHD1 EID1 EIF1 EIF1AY EIF2AK3 EIF3E EIF3F EIF3G EIF3I EIF3J EIF3K EIF3L EIF4A1 EIF4B EIF4E2 EIF4G2 EIF5B ELAPOR1 ELF1 ELL2 ELOVL4 EML4 EMP3 ENC1 ENO2 ENPP4 ENTPD1 EOMES EPB41 EPB41L5 EPHA1 EPHA4 EPOR EPRS1 EPS8 EPS8L2 EPSTI1 ERCC5 ERG28 ERGIC1 ERN1 ERO1B ERP29 ERVK3-1 ETFB ETNK1 ETS1 ETV1 ETV3 ETV7 EVI2A EVI2B EVL EWSR1 EZH2 F11R FAAH2 FABP5 FADS3 FAM117A FAM13A FAM162A FAM169A FAM174B FAM177A1 FAM184A FAM3C FAS FASLG FBL FBXO10 FBXO34 FCGR3A FCHSD2 FCMR FCRL3 FDFT1 FGL2 FHIP2A FKBP11 FKBP1A FKBP2 FKBP5 FLNA FLOT1 FLOT2 FLT1 FLT3LG FNBP4 FNDC9 FOXN2 FOXN3 FOXO1 FRG1 FRMD4B FSD1 FTH1 FTL FURIN FUT8 FXYD1 FXYD2 FXYD5 FXYD7 FYTTD1 G0S2 GABARAPL2 GABPB1 GADD45G GAL3ST2 GALNT1 GALNT11 GALNT2 GALNT3 GAPDH GATAD2A GBE1 GBP1 GBP2 GBP5 GCH1 GCHFR GCLM GCNT1 GEM GET3 GFI1 GFOD1 GFPT2 GGA1 GGA2 GGCT GGT1 GGT7 GIMAP1 GIMAP2 GIMAP4 GIMAP5 GIMAP7 GK GKAP1 GLB1 GLCCI1 GLIPR2 GLUD1 GLUL GNA15 GNAO1 GNG4 GNG5 GNL1 GNL3 GNLY GOLGA7 GOLGB1 GOLIM4 GOLT1B GOT1 GPAA1 GPAT4 GPCPD1 GPD1L GPHRB GPR132 GPR137B GPR15 GPR171 GPR183 GPR25 GPR35 GPR65 GPR68 GPRIN3 GPSM3 GPX4 GRAMD1B GRAMD4 GRHPR GRK6 GRN GRPEL1 GSE1 GSPT1 GSTM1 GSTM2 GSTO1 GTF2B GTF2E2 GTF2F1 GTF3C1 GUK1 GYG1 GYPC GZMA GZMB GZMH GZMK GZMM H1-10 H1-2 H2AC19 H2AJ H2AZ1 H2BC12 H3-3A H3-3B HAPLN3 HAPSTR1 HAT1 HAUS3 HAVCR2 HAX1 HCLS1 HDAC1 HDHD3 HDIP1 HDLBP HECTD2 HELLS HELQ HERPUD2 HEXIM1 HGSNAT HIBCH HIC1 HIF1A HIKESHI HINT1 HIPK2 HIVEP1 HIVEP2 HLA-B HLA-C HLA-DMA HLA-DMB HLA-DPA1 HLA-DPB1 HLA-DQA1 HLA-DQA2 HLA-DQB1 HLA-DRA HLA-DRB1 HLA-DRB5 HLA-E HMGB1 HMGB2 HMGB3 HMGN1 HMGN2 HMGN3 HMOX1 HMOX2 HNRNPA0 HNRNPA3 HNRNPAB HNRNPDL HNRNPL HOOK2 HPCAL1 HPGD HPRT1 HS3ST3B1 HSBP1 HSD17B11 HSD17B7 HSH2D HSPA2 HSPA4 ICAM2 ICOS IDH2 IDS IFI16 IFI27L1 IFI27L2 IFI35 IFI6 IFIT2 IFITM10 IFITM3 IFNG IFNGR1 IFT57 IGFBP2 IGFBP3 IGFBP4 IGFLR1 IKZF3 IKZF4 IL15 IL16 IL17A IL18BP IL18RAP IL2 IL21R IL23A IL27RA IL2RG IL4I1 IL6ST IL7R IMP3 IMP4 IMPDH2 ING2 INPP1 INPP5D INPP5F IP6K2 IPCEF1 IQGAP1 IRAG2 IRF4 ISCA1 ISG20 ISG20L2 ITGA1 ITGA2 ITGA5 ITGA6 ITGAE ITGAL ITGAV ITGB1 ITGB2 ITGB7 ITK ITM2B ITM2C ITPR1 ITPRIP IVNS1ABP JADE1 JADE2 JAK1 JAK3 JAKMIP1 JAML JAZF1 JMJD1C JMJD4 JMY JOSD2 JPT1 KAT6B KATNAL1 KCNA3 KCNK5 KCTD17 KCTD20 KCTD9 KDM2A KDM2B KDM5B KDM7A KDSR KIAA1191 KIF1B KIF20B KIF23 KIF2A KIF5C KIR2DL4 KLF12 KLF3 KLF7 KLRB1 KLRC1 KLRC2 KLRC4 KLRC4-KLRK1 KLRD1 KLRF1 KLRG1 KLRK1 KPNA1 KPNA5 KRT81 KRT86 KTN1 LAG3 LAIR1 LAIR2 LAMTOR4 LAMTOR5 LAP3 LASP1 LAYN LBH LCP1 LCP2 LDHA LDHB LDLRAD4 LDLRAP1 LEMD3 LENG8 LGALS1 LGALS3 LGALS8 LGALS9 LGR6 LIMA1 LIMK1 LITAF LMBR1L LMCD1 LPCAT1 LPGAT1 LPIN1 LPIN2 LPP LRATD2 LRBA LRIF1 LRIG1 LRRC28 LRRC8C LRRC8D LRRFIP1 LRRN3 LSM2 LSP1 LTB LTBP4 LTV1 LUZP1 LY6E LYAR LYSMD2 MAF MAN1A1 MAN2A1 MANF MAP1LC3A MAP1S MAP2K1 MAP3K14 MAP3K2 MAP4 MAP4K1 MAP4K2 MAP4K4 MAP4K5 MAPK1 MARCKSL1 MAST4 MAT2A MAT2B MATK MAX MAZ MBP MCAM MCM3 MCM5 MCM6 MCM7 MCOLN2 MCUB MDH2 MECP2 MED29 MED30 MEPCE MESD METRNL METTL8 MFSD6 MGAT5 MGST3 MIA3 MIB2 MID1IP1 MIDEAS MIEN1 MIF MIS18BP1 MITD1 MKI67 MKNK2 MKRN1 MLLT10 MLLT3 MLLT6 MMADHC MMD MPG MPHOSPH9 MPP7 MPPE1 MPST MREG MS4A1 MS4A6A MSC MSI2 MSL3 MSN MT1E MT1F MT1X MT2A MTHFD1 MTHFD2 MTSS1 MUL1 MVB12B MX1 MX2 MXI1 MYBL1 MYH9 MYL6B MYO1D MYO1E MYO6 MYO7A MZB1 N4BP2 N4BP3 NAA16 NAA60 NAAA NAALADL1 NAB1 NACA NAF1 NANS NAP1L1 NAP1L4 NARF NASP NBL1 NBPF19 NBPF26 NBR1 NCAPH NCBP3 NCF1 NCF4 NCK1 NCKAP5L NCOA2 NCOR2 NCR1 NDC80 NDEL1 NDFIP2 NDRG1 NDUFA1 NDUFA12 NDUFA13 NDUFA6 NDUFAF2 NDUFAF4 NDUFS8 NEBL NEK7 NELL2 NENF NET1 NETO2 NFIL3 NFKB1 NFKBIB NGLY1 NHERF1 NIBAN1 NIN NINJ1 NMB NME1 NME4 NMRK1 NOCT NOP10 NOP53 NOP56 NOSIP NPC1 NPC2 NPIPB5 NR1D2 NR3C1 NR4A3 NR5A2 NRIP3 NSD3 NSF NSG1 NSMCE3 NT5C NT5C3A NT5C3B NT5DC1 NUAK2 NUCB2 NUCLEOLIN NUDT11 NUDT21 NUFIP2 NUSAP1 NXF1 NXT1 OASL OAT OAZ1 OFD1 OGA OGT OPTN ORAI1 OST4 OSTM1 OTULIN OXNAD1 P2RX4 P2RY8 PABPC1 PABPC4 PACSIN2 PAF1 PAG1 PAGR1 PAM PAPOLA PARD6A PARD6G PARK7 PARVB PASK PATJ PAXX PBDC1 PBX4 PBXIP1 PCBD1 PCED1B PCF11 PCID2 PCIF1 PCLAF PCM1 PDCD1 PDCD4 PDCL3 PDE3B PDE4A PDE4D PDE7B PDE8A PDGFD PDHB PDIA3 PDIA6 PDLIM1 PDLIM2 PDLIM4 PDLIM5 PDPK1 PER1 PET100 PFDN4 PFDN5 PFKFB3 PGAM1 PGD PGGHG PGK1 PGRMC2 PHACTR2 PHEX PHF1 PHF3 PHF6 PHLDB1 PHLDB3 PHPT1 PHTF1 PHYKPL PIAS1 PIAS2 PIK3CB PIK3IP1 PIK3R1 PILRB PIP4K2A PITHD1 PITPNC1 PKIA PKM PKN2 PLA2G12A PLAAT2 PLAC8 PLAGL1 PLCB1 PLCD1 PLCG2 PLEK PLEKHA1 PLEKHA2 PLEKHA5 PLEKHB1 PLEKHF1 PLIN2 PLP2 PLPP1 PLS3 PLSCR1 PLXDC1 PM20D2 PMEPA1 PMS1 PNISR PNP PNPLA2 PNRC2 POLB POLE3 POLR1E POLR2A POLR2G POLR2K POLR2L POMP PON2 PPA1 PPARG PPHLN1 PPID PPIH PPM1B PPM1M PPP1CA PPP1R10 PPP1R11 PPP1R12A PPP1R13B PPP1R21 PPP2R2B PPP2R5C PPP4C PPP4R2 PRCP PRDM1 PRDX2 PRDX3 PRDX5 PRDX6 PRELID3B PREP PREX1 PRF1 PRKAR1A PRKAR1B PRKAR2A PRKCI PRKX PRNP PRPF19 PRPF38B PRPF6 PRR5L PRR7 PRRG4 PSIP1 PSMA1 PSMA4 PSMB3 PSMB8 PSMB9 PSMC3 PSMD13 PSMD4 PSME2 PSMG2 PTCH2 PTGDR PTGER2 PTGER4 PTK2B PTMA PTP4A2 PTPN1 PTPN22 PTPN4 PTPN7 PTPRA PTPRC PTPRE PTPRJ PTPRM PTPRN2 PTTG1 PTTG1IP PURA PVRIG PWP1 PWP2 PXN RAB27A RAB29 RAB33A RAB33B RAB37 RAB3GAP1 RAB5IF RAB9A RABAC1 RABGGTA RAC1 RACK1 RALA RALGAPA1 RALGAPA2 RALY RANBP1 RAP1B RAP1GDS1 RAP2B RAPGEF1 RAPGEF2 RARA RASA1 RASA3 RASGRP2 RASL11A RASSF3 RBKS RBL2 RBM12 RBM25 RBM3 RBM38 RBM42 RBMX RBPJ RBX1 RCOR1 RCSD1 RDH10 REC8 REG4 RELA RERE RESF1 REST RETREG1 RGCC RGS1 RGS13 RGS14 RGS19 RGS9 RHBDD2 RHBDF2 RHOA RHOF RHOH RIC3 RILPL2 RIN3 RIOK2 RIPK2 RIPOR2 RMDN3 RNASET2 RND1 RNF11 RNF115 RNF125 RNF126 RNF130 RNF138 RNF139 RNF144A RNF168 RNF187 RNF38 RNF5 RNH1 RO60 RPA2 RPA3 RPAIN RPP21 RRAS2 RRBP1 RREB1 RRP12 RRP7A RSBN1 RSL1D1 RTF2 RTKN2 RTN3 RTN4 RUNX1 RUNX2 RUNX3 RUVBL1 RWDD1 S100A4 S100PBP S1PR1 S1PR5 SAFB2 SAMD3 SAMHD1 SAMSN1 SARDH SARNP SATB1 SBDS SC5D SCAF11 SCAND1 SCARB2 SCD SCML4 SCPEP1 SCUBE1 SDCBP SDE2 SEC11A SEC14L1 SEC14L2 SEC23B SEC62 SECISBP2L SEL1L3 SELL SELPLG SEM1 SEMA4C SENP6 SENP7 SERP1 SESN1 SESN2 SETD2 SETD3 SETD7 SF3B1 SFI1 SGK3 SGMS1 SGTB SH2B3 SH2D1A SH2D2A SH2D3A SH3BGRL3 SH3BP2 SH3BP5 SH3YL1 SHISAL2A SHMT2 SIDT1 SIGIRR SIK3 SINHCAF SIPA1 SIPA1L1 SIRPG SIRT1 SIRT2 SIT1 SKA2 SKAP2 SKIC3 SKP1 SLA2 SLAMF1 SLAMF7 SLBP SLC10A3 SLC16A7 SLC1A4 SLC23A2 SLC25A15 SLC25A37 SLC25A4 SLC25A46 SLC25A5 SLC25A6 SLC27A2 SLC2A3 SLC2A8 SLC38A1 SLC39A10 SLC39A8 SLC44A1 SLC44A2 SLC4A4 SLC4A7 SLC5A3 SLC7A5 SLFN11 SLFN12L SLK SLU7 SMAD3 SMAD7 SMAGP SMAP2 SMARCA2 SMARCA5 SMARCE1 SMC1A SMC3 SMC4 SMCHD1 SMCO4 SMDT1 SMIM14 SMIM3 SMS SNAP47 SNRPC SNRPD1 SNX2 SNX9 SOCS1 SORBS3 SORL1 SOS2 SOX4 SP100 SP140 SPAG7 SPART SPEN SPINT2 SPON2 SPPL2A SPRY1 SQOR SRGAP2 SRGAP3 SRGN SRI SRP9 SRPRA SRRM1 SRRM2 SRRT SRSF2 SRSF3 SRSF5 SRSF7 SS18L2 SSB SSBP2 SSH1 SSH2 SSR2 ST6GAL1 STAM STAMBP STAT1 STAT4 STING1 STK26 STK38 STMN1 STMN3 STMP1 STOM STT3B STX11 STX3 STX5 SUMO2 SUN2 SUPT3H SUPT5H SURF2 SURF4 SUSD3 SUSD6 SVIP SYNE1 SYNE2 SYNGR1 SYNGR2 SYNGR3 SYNJ2 SYNM SYPL1 SYS1 SYT11 SYTL2 SYTL3 TAB2 TAF3 TAF9 TAGAP TANK TAP1 TBC1D4 TBCA TBCD TBL1XR1 TBPL1 TBX21 TBXAS1 TC2N TCAF2 TCEAL4 TCF7 TCF7L2 TCIRG1 TCTN3 TECR TENT4B TENT5A TERF1 TERF2IP TESC TET2 TFDP1 TFRC TGFB1 TGFBR1 TGFBR3 THAP2 THEM4 THUMPD1 THUMPD2 TIAM1 TIFA TIGIT TIMP1 TINF2 TIPRL TLE3 TLE4 TLE5 TLN1 TM9SF1 TMCC3 TMED4 TMED5 TMEM106C TMEM109 TMEM120A TMEM131L TMEM140 TMEM14B TMEM14C TMEM167A TMEM170A TMEM179B TMEM243 TMEM43 TMEM59 TMEM63A TMEM70 TMEM71 TMIGD2 TMPO TMSB4X TMX4 TNFAIP8 TNFRSF10B TNFRSF18 TNFRSF25 TNFRSF9 TNFSF10 TNFSF13B TNFSF14 TNFSF4 TNFSF8 TNFSF9 TNIK TNIP1 TNIP3 TNRC6B TNRC6C TNS3 TOM1 TOMM22 TOMM5 TOMM7 TOX TOX2 TP53BP2 TP53I11 TP53INP1 TPM4 TPPP TPRG1 TPST2 TPX2 TRAF3 TRAF5 TRAM1 TRAPPC1 TRAPPC10 TRAPPC2B TRAPPC5 TRAPPC6A TRAT1 TRERF1 TRIB2 TRIM25 TRIM39 TRIM4 TRIM44 TRIM59 TRIM69 TRIM8 TRIP6 TRIR TRMO TRMT10C TRMT112 TRMT6 TRNT1 TSC22D1 TSC22D3 TSEN54 TSHZ1 TSHZ2 TSPAN13 TSPAN14 TSPAN17 TSPAN5 TSPO TTC24 TTC3 TTC33 TTC39B TTC39C TTN TTYH3 TUBA1B TUBB4A TULP4 TUT4 TWF2 TXNIP TXNL4A TYMS TYROBP U2AF1L4 UAP1 UBA52 UBASH3A UBASH3B UBE2D1 UBE2F UBE2G1 UBE2J1 UBE2K UBE2L6 UBE2Q2 UBXN1 UBXN11 UBXN4 UCP2 UGCG UGP2 UHRF2 UNC119 UNG UPP1 UQCRQ URM1 USF2 USF3 USP3 USP36 USP53 UTP3 UTRN UTY UVRAG UXT VAMP5 VAT1 VCAM1 VDR VGLL4 VMA21 VOPP1 VPS13A VPS25 VPS37B VPS4A WARS1 WARS2 WASHC2A WBP11 WDR1 WDR37 WDR47 WDR48 WDR59 WDR74 WDR83OS WIPF3 WNT10A WSB1 WWP1 XCL1 XCL2 XPNPEP1 YBX3 YEATS4 YES1 YIF1A YIPF3 YIPF4 YIPF5 YPEL2 YPEL5 YTHDC1 YWHAH ZBED2 ZBED4 ZBTB1 ZBTB10 ZBTB16 ZBTB20 ZBTB32 ZBTB4 ZBTB7A ZC3H12C ZCRB1 ZDHHC24 ZEB1 ZEB2 ZFX ZFY ZHX2 ZMAT1 ZMAT3 ZMIZ1 ZMYND11 ZNF10 ZNF148 ZNF184 ZNF217 ZNF24 ZNF263 ZNF267 ZNF274 ZNF276 ZNF282 ZNF326 ZNF331 ZNF493 ZNF496 ZNF622 ZNF66 ZNF664 ZNF683 ZNF770 ZNF831 ZNF92 ZNHIT1 ZNRF1 ZPR1 ZSCAN18 ZYX

Column: 41467_2024_55059_MOESM3_ESM.xlsx-Supplementary_Data_12-Unnamed_1
Genes (6): GNLY GZMA GZMB GZMH NKG7 PRF1

Column: 41467_2024_55059_MOESM3_ESM.xlsx-Supplementary_Data_12-Unnamed_4
Genes (13): CA10 CRTAM CXCL13 CXCR6 DUSP6 IL10 IL2 IL23R ITGAE KCNK5 PDCD1 RGS1 ZNF683
